Paper: PMC10746608 (part 14 of 37)
Source: Rummagene, which extracts columns of genes from supplementary tables. Genes are given as human symbols even where the study used another organism, and not in the table's order.

Column: 427_2023_709_MOESM4_ESM.xlsx-MITF_Targets_enrichment-Unnamed_109
Caption: goal, we first performed enrichment analyses on the lists of the known targets of **4**  Supplemental data file 4. GO analyses of TFs KLF4, MITF, NR3C1, and SOX2. (XLSX 2673 kb)
Genes (20): APBA2, APC2, ATP6V0C, CAMK4, CENPP, COPG1, DLC1, DUSP9, EFEMP1, ELOVL1, ETV6, HIRA, ITGB3, NCF2, PSMA7, RAB43, SLC6A3, TKT, VAV3, WWP2

Column: 427_2023_709_MOESM4_ESM.xlsx-MITF_Targets_enrichment-Unnamed_110
Caption: goal, we first performed enrichment analyses on the lists of the known targets of **4**  Supplemental data file 4. GO analyses of TFs KLF4, MITF, NR3C1, and SOX2. (XLSX 2673 kb)
Genes (19): ABI1, ARHGEF11, CCND1, CERS4, DUSP6, FAF1, HIRA, LAMTOR2, LGR4, MECP2, MPZ, MYO9B, NAB1, NCOR2, PLCB1, PSMB4, RAMP1, SCARB2, SLC29A2

Column: 427_2023_709_MOESM4_ESM.xlsx-MITF_Targets_enrichment-Unnamed_111
Caption: goal, we first performed enrichment analyses on the lists of the known targets of **4**  Supplemental data file 4. GO analyses of TFs KLF4, MITF, NR3C1, and SOX2. (XLSX 2673 kb)
Genes (20): CCNT1, CENPH, CENPM, CLTC, EXTL1, GART, HSP90AA1, KAT2B, LIMS1, NAB2, NCOA2, PIM1, PLEKHG4, PSMB4, RAB33A, SCARB1, SLC20A2, STUB1, TAF7L, TRAPPC12

Column: 427_2023_709_MOESM4_ESM.xlsx-MITF_Targets_enrichment-Unnamed_112
Caption: goal, we first performed enrichment analyses on the lists of the known targets of **4**  Supplemental data file 4. GO analyses of TFs KLF4, MITF, NR3C1, and SOX2. (XLSX 2673 kb)
Genes (19): ARHGEF10, DUSP7, EXTL1, FADS1, GPR68, IFNGR2, IKBKB, IRS2, LAMTOR1, MOCS1, PKN2, PSMA1, RAB3A, RXRA, SLC20A1, SREBF1, SRP54, TAOK3, TRAPPC2L

Column: 427_2023_709_MOESM4_ESM.xlsx-MITF_Targets_enrichment-Unnamed_113
Caption: goal, we first performed enrichment analyses on the lists of the known targets of **4**  Supplemental data file 4. GO analyses of TFs KLF4, MITF, NR3C1, and SOX2. (XLSX 2673 kb)
Genes (19): DERL3, DLC1, FHL2, GOLIM4, HSP90AA1, LAMTOR1, LAMTOR4, LFNG, MGLL, NCF2, NCOA3, NME1, NRG3, PCYT1A, PCYT2, PLAT, PSMB2, RALGAPA2, RXRA

Column: 427_2023_709_MOESM4_ESM.xlsx-MITF_Targets_enrichment-Unnamed_114
Caption: goal, we first performed enrichment analyses on the lists of the known targets of **4**  Supplemental data file 4. GO analyses of TFs KLF4, MITF, NR3C1, and SOX2. (XLSX 2673 kb)
Genes (19): ABI1, CHST3, ELOVL4, FBXW8, FGF1, HSPB1, KIT, LAMTOR3, MMP2, NAB1, PARP8, PKN1, PLEKHG1, PSMB2, PSMB3, RAB43, SHH, SLC43A1, TSC1

Column: 427_2023_709_MOESM4_ESM.xlsx-MITF_Targets_enrichment-Unnamed_115
Caption: goal, we first performed enrichment analyses on the lists of the known targets of **4**  Supplemental data file 4. GO analyses of TFs KLF4, MITF, NR3C1, and SOX2. (XLSX 2673 kb)
Genes (19): ADCY2, ATIC, AXIN1, CENPM, CENPP, HMGCS1, IGF1R, MID1, MPZ, MYH9, NAB2, NRARP, PIGH, PLEKHG2, PSMB3, RAB32, RNF144A, TNRC6A, UBN1

Column: 427_2023_709_MOESM4_ESM.xlsx-MITF_Targets_enrichment-Unnamed_116
Caption: goal, we first performed enrichment analyses on the lists of the known targets of **4**  Supplemental data file 4. GO analyses of TFs KLF4, MITF, NR3C1, and SOX2. (XLSX 2673 kb)
Genes (19): ASAH1, BIRC6, C1QTNF1, CDH5, FAM13A, ITPKB, LAMTOR5, LMNA, NCOA6, PDGFRL, PKN2, PTPRJ, RAB30, RBM15, SLC7A1, SPC24, TRAF2, TRAPPC12, UBN1

Column: 427_2023_709_MOESM4_ESM.xlsx-MITF_Targets_enrichment-Unnamed_117
Caption: goal, we first performed enrichment analyses on the lists of the known targets of **4**  Supplemental data file 4. GO analyses of TFs KLF4, MITF, NR3C1, and SOX2. (XLSX 2673 kb)
Genes (19): ADAMTSL5, DST, ECHS1, FOS, GRAP2, HBEGF, LAMTOR1, LMNA, MEF2D, OTUD3, PDIA5, PSMA7, SHB, SLC7A5, SPHK1, TBC1D20, TJP2, TRAPPC2L, UBE2D3

Column: 427_2023_709_MOESM4_ESM.xlsx-MITF_Targets_enrichment-Unnamed_118
Caption: goal, we first performed enrichment analyses on the lists of the known targets of **4**  Supplemental data file 4. GO analyses of TFs KLF4, MITF, NR3C1, and SOX2. (XLSX 2673 kb)
Genes (19): ATP6AP1, CCN1, CDC25B, DYNC1I1, GPRC5B, GRB10, HDAC4, HEY1, KIF16B, MEF2D, NCOA3, OAT, PKN1, RTKN, SCARA5, SLC7A2, TNRC6B, TRAF1, UBE2D1

Column: 427_2023_709_MOESM4_ESM.xlsx-MITF_Targets_enrichment-Unnamed_119
Caption: goal, we first performed enrichment analyses on the lists of the known targets of **4**  Supplemental data file 4. GO analyses of TFs KLF4, MITF, NR3C1, and SOX2. (XLSX 2673 kb)
Genes (18): ADAMTSL3, AKAP1, CENPP, DYNC1I1, F2, HERPUD1, KANK1, MADD, MAP2K2, NCOA3, OXA1L, PLA2G4C, PLXND1, RALGAPA2, RORA, RPL19, SGMS1, ZEB2

Column: 427_2023_709_MOESM4_ESM.xlsx-MITF_Targets_enrichment-Unnamed_120
Caption: goal, we first performed enrichment analyses on the lists of the known targets of **4**  Supplemental data file 4. GO analyses of TFs KLF4, MITF, NR3C1, and SOX2. (XLSX 2673 kb)
Genes (18): ADAM10, ARAP2, CEACAM1, DDB2, EEA1, ELOVL6, HDAC5, HEY2, IL1RAP, ILF3, MAP4K4, NCF2, ODC1, PSMB4, RAB35, RPL19, SPC24, TSC1

Column: 427_2023_709_MOESM4_ESM.xlsx-MITF_Targets_enrichment-Unnamed_121
Caption: goal, we first performed enrichment analyses on the lists of the known targets of **4**  Supplemental data file 4. GO analyses of TFs KLF4, MITF, NR3C1, and SOX2. (XLSX 2673 kb)
Genes (18): ADCY2, ARHGEF19, CEBPB, FAM13A, GTF2F2, MAP4K4, MED27, MSI2, NELFA, PLCB4, PRPF6, PSMB2, RAB32, SLC7A7, TBC1D24, TJP2, TUBA1C, UBL4A

Column: 427_2023_709_MOESM4_ESM.xlsx-MITF_Targets_enrichment-Unnamed_122
Caption: goal, we first performed enrichment analyses on the lists of the known targets of **4**  Supplemental data file 4. GO analyses of TFs KLF4, MITF, NR3C1, and SOX2. (XLSX 2673 kb)
Genes (18): ARHGEF18, CHMP4B, COL4A2, CSRP2, CXCL13, DYNC1H1, EXTL1, FTMT, GPCPD1, HDAC2, MAPKAPK3, MSI2, NELFCD, RAB30, RTKN, TAX1BP3, TRAF4, UBL4A

Column: 427_2023_709_MOESM4_ESM.xlsx-MITF_Targets_enrichment-Unnamed_123
Caption: goal, we first performed enrichment analyses on the lists of the known targets of **4**  Supplemental data file 4. GO analyses of TFs KLF4, MITF, NR3C1, and SOX2. (XLSX 2673 kb)
Genes (16): ARHGAP35, CAMK2D, CAPZB, COL4A2, DYNC1H1, GCNT2, JAK2, LOX, MED26, NQO1, PLXND1, PSMB3, RAB38, RHOF, STK10, TRAF3

Column: 427_2023_709_MOESM4_ESM.xlsx-MITF_Targets_enrichment-Unnamed_124
Caption: goal, we first performed enrichment analyses on the lists of the known targets of **4**  Supplemental data file 4. GO analyses of TFs KLF4, MITF, NR3C1, and SOX2. (XLSX 2673 kb)
Genes (18): ADAM12, ARAP1, BCL2A1, CDKN2C, DENND6A, DOCK10, HAS2, HHAT, JAK1, LSS, MAPT, MORF4L2, NCF2, NQO1, SLC17A5, TBC1D20, TMSB4X, TRAF5

Column: 427_2023_709_MOESM4_ESM.xlsx-MITF_Targets_enrichment-Unnamed_125
Caption: goal, we first performed enrichment analyses on the lists of the known targets of **4**  Supplemental data file 4. GO analyses of TFs KLF4, MITF, NR3C1, and SOX2. (XLSX 2673 kb)
Genes (18): ARFGAP3, ARHGEF7, CDKN2C, ELMO2, FAM13A, FTL, KIF16B, KIT, MLST8, NDC1, NFYC, SC5D, SCG5, SLC16A1, SLK, SRC, SUMF2, SYDE2

Column: 427_2023_709_MOESM4_ESM.xlsx-MITF_Targets_enrichment-Unnamed_126
Caption: goal, we first performed enrichment analyses on the lists of the known targets of **4**  Supplemental data file 4. GO analyses of TFs KLF4, MITF, NR3C1, and SOX2. (XLSX 2673 kb)
Genes (18): CKS2, CUL5, DLX2, GCNT4, GSR, LRP5, LRRFIP2, MADD, MSI2, NFYC, PPP1CC, RAB5B, RMI2, SCMH1, SGK1, SLC31A1, SREBF2, VAV1

Column: 427_2023_709_MOESM4_ESM.xlsx-MITF_Targets_enrichment-Unnamed_127
Caption: goal, we first performed enrichment analyses on the lists of the known targets of **4**  Supplemental data file 4. GO analyses of TFs KLF4, MITF, NR3C1, and SOX2. (XLSX 2673 kb)
Genes (18): ARFGAP2, ARHGAP35, GK, GSR, ITPR1, KHDRBS3, KPNA2, MAPRE2, OSTM1, RAB35, RAB5C, RARA, RRBP1, SLC2A10, STAT3, STK10, SUMF1, TEAD4

Column: 427_2023_709_MOESM4_ESM.xlsx-MITF_Targets_enrichment-Unnamed_128
Caption: goal, we first performed enrichment analyses on the lists of the known targets of **4**  Supplemental data file 4. GO analyses of TFs KLF4, MITF, NR3C1, and SOX2. (XLSX 2673 kb)
Genes (18): CUL5, DOCK10, HDAC8, HSP90AA1, IFNGR2, KCNB1, LRPPRC, MYLIP, NCOR2, PIGH, PSEN2, RARB, SENP1, SLCO3A1, SLK, STAT3, TBC1D24, TSG101

Column: 427_2023_709_MOESM4_ESM.xlsx-MITF_Targets_enrichment-Unnamed_129
Caption: goal, we first performed enrichment analyses on the lists of the known targets of **4**  Supplemental data file 4. GO analyses of TFs KLF4, MITF, NR3C1, and SOX2. (XLSX 2673 kb)
Genes (17): ARHGAP10, ARHGDIA, CHMP4B, DUSP8, GPX1, GSS, INSIG1, ITGA6, ITPR2, LRPPRC, MED25, PPARD, PSMC4, RBX1, RHOBTB3, SYDE2, TRAK1

Column: 427_2023_709_MOESM4_ESM.xlsx-MITF_Targets_enrichment-Unnamed_130
Caption: goal, we first performed enrichment analyses on the lists of the known targets of **4**  Supplemental data file 4. GO analyses of TFs KLF4, MITF, NR3C1, and SOX2. (XLSX 2673 kb)
Genes (18): BIRC7, DYNLL1, EGFR, GSR, GSTA3, ITPR3, KLC1, MAPKAPK3, MMP2, MPZ, NFIX, NPR3, PPP1CC, PSMC4, RAB38, SLC25A17, SLC28A1, ZAP70

Column: 427_2023_709_MOESM4_ESM.xlsx-MITF_Targets_enrichment-Unnamed_131
Caption: goal, we first performed enrichment analyses on the lists of the known targets of **4**  Supplemental data file 4. GO analyses of TFs KLF4, MITF, NR3C1, and SOX2. (XLSX 2673 kb)
Genes (18): AHNAK, ARHGEF9, BDH1, CREM, DENND6A, DUSP9, GSTA3, KIF3B, NMNAT2, PKP4, PLCB1, PSMA7, RPA3, SCARB1, SSR3, STK10, STK4, SWAP70

Column: 427_2023_709_MOESM4_ESM.xlsx-MITF_Targets_enrichment-Unnamed_132
Caption: goal, we first performed enrichment analyses on the lists of the known targets of **4**  Supplemental data file 4. GO analyses of TFs KLF4, MITF, NR3C1, and SOX2. (XLSX 2673 kb)
Genes (18): ALS2, CAPZA2, DHRS3, DUSP6, GAB1, LEMD3, LPL, MAN2A2, MAPKAPK5, MASP1, MET, NRAS, ODC1, PCCA, RPA3, SLC27A1, SLK, SOCS1

Column: 427_2023_709_MOESM4_ESM.xlsx-MITF_Targets_enrichment-Unnamed_133
Caption: goal, we first performed enrichment analyses on the lists of the known targets of **4**  Supplemental data file 4. GO analyses of TFs KLF4, MITF, NR3C1, and SOX2. (XLSX 2673 kb)
Genes (17): ACOX2, AGT, ARHGDIA, ATP8A2, CAPZA2, DUSP7, FTL, GFOD1, LAMTOR2, LTBP2, PPARD, PRKX, PSMB4, SHROOM2, SQSTM1, TEX2, UBB

Column: 427_2023_709_MOESM4_ESM.xlsx-MITF_Targets_enrichment-Unnamed_134
Caption: goal, we first performed enrichment analyses on the lists of the known targets of **4**  Supplemental data file 4. GO analyses of TFs KLF4, MITF, NR3C1, and SOX2. (XLSX 2673 kb)
Genes (17): ACOX1, DHDDS, DHRS4, HDGF, LAMA5, LAMTOR2, MMP14, MPZ, NCOR2, NSMAF, PEAK1, PSMB2, RAB5B, SLC1A4, SLC7A1, TUSC3, UBC

Column: 427_2023_709_MOESM4_ESM.xlsx-MITF_Targets_enrichment-Unnamed_135
Caption: goal, we first performed enrichment analyses on the lists of the known targets of **4**  Supplemental data file 4. GO analyses of TFs KLF4, MITF, NR3C1, and SOX2. (XLSX 2673 kb)
Genes (18): AEBP1, ATP12A, CDC42EP3, CLIP1, COL19A1, CUX1, DVL2, FIG4, HDAC2, HDGF, KAT2B, KHDRBS1, LAMTOR1, PLPP3, RAB5C, RAPGEF1, SWAP70, THEM4

Column: 427_2023_709_MOESM4_ESM.xlsx-MITF_Targets_enrichment-Unnamed_136
Caption: goal, we first performed enrichment analyses on the lists of the known targets of **4**  Supplemental data file 4. GO analyses of TFs KLF4, MITF, NR3C1, and SOX2. (XLSX 2673 kb)
Genes (18): ATP6V1H, CAMK2D, ERBB3, KHDRBS3, LAMTOR1, LAMTOR4, LEMD3, MYH9, NMNAT1, NRAS, OBSCN, PACSIN2, PCCB, RAPGEF1, SDCBP, SLC7A7, SLC9C1, TSG101

Column: 427_2023_709_MOESM4_ESM.xlsx-MITF_Targets_enrichment-Unnamed_137
Caption: goal, we first performed enrichment analyses on the lists of the known targets of **4**  Supplemental data file 4. GO analyses of TFs KLF4, MITF, NR3C1, and SOX2. (XLSX 2673 kb)
Genes (18): ACOX3, ARHGEF3, ARL2, ATP6V1D, ELMO2, ETNK2, GRK5, LAMTOR3, LAMTOR4, MNT, PSMA1, RALA, RHOBTB3, SLC8A1, TBC1D13, TEX2, TNFRSF25, TNKS2

Column: 427_2023_709_MOESM4_ESM.xlsx-MITF_Targets_enrichment-Unnamed_138
Caption: goal, we first performed enrichment analyses on the lists of the known targets of **4**  Supplemental data file 4. GO analyses of TFs KLF4, MITF, NR3C1, and SOX2. (XLSX 2673 kb)
Genes (18): ARHGEF7, BEST1, DHDDS, FABP6, GPR84, KLC1, LAMA2, LAMTOR3, LAMTOR5, MAP2K5, PAK1, PKP4, PMVK, PPARA, PSMB3, PTRH2, TBC1D14, TKT

Column: 427_2023_709_MOESM4_ESM.xlsx-MITF_Targets_enrichment-Unnamed_139
Caption: goal, we first performed enrichment analyses on the lists of the known targets of **4**  Supplemental data file 4. GO analyses of TFs KLF4, MITF, NR3C1, and SOX2. (XLSX 2673 kb)
Genes (18): ALDOA, CHST3, CLIP1, CRTC2, DOCK2, EIF4EBP1, FOXO3, KIF3B, KIF3C, LAMTOR5, LPCAT2, MAD1L1, MGLL, POLR2B, RAB4A, ROCK2, SAMM50, SLC8A2

Column: 427_2023_709_MOESM4_ESM.xlsx-MITF_Targets_enrichment-Unnamed_140
Caption: goal, we first performed enrichment analyses on the lists of the known targets of **4**  Supplemental data file 4. GO analyses of TFs KLF4, MITF, NR3C1, and SOX2. (XLSX 2673 kb)
Genes (17): AGRN, CAV1, CERS2, CRTC2, CRTC3, DDX4, GAPDH, HBEGF, HSF4, LAMA1, LMNA, MAN2A2, OBSCN, RHOQ, SLC39A6, SOCS3, TBC1D17

Column: 427_2023_709_MOESM4_ESM.xlsx-MITF_Targets_enrichment-Unnamed_141
Caption: goal, we first performed enrichment analyses on the lists of the known targets of **4**  Supplemental data file 4. GO analyses of TFs KLF4, MITF, NR3C1, and SOX2. (XLSX 2673 kb)
Genes (18): ADAP1, ARHGEF28, CRTC3, CTNNA1, ELMO2, FMOD, IVNS1ABP, KANK1, LAMA3, NUP188, POLR2F, PTMA, RAB6B, RAB7A, SLC26A11, SOCS1, UBB, YAP1

Column: 427_2023_709_MOESM4_ESM.xlsx-MITF_Targets_enrichment-Unnamed_142
Caption: goal, we first performed enrichment analyses on the lists of the known targets of **4**  Supplemental data file 4. GO analyses of TFs KLF4, MITF, NR3C1, and SOX2. (XLSX 2673 kb)
Genes (18): ADCY2, AGPAT5, ARHGAP18, DGKG, EIF4EBP1, FJX1, FLNB, GDNF, LEF1, MAPK1, NCF2, NUP188, PKN3, PKP4, SLC39A8, TBC1D15, TGFB2, UBC

Column: 427_2023_709_MOESM4_ESM.xlsx-MITF_Targets_enrichment-Unnamed_143
Caption: goal, we first performed enrichment analyses on the lists of the known targets of **4**  Supplemental data file 4. GO analyses of TFs KLF4, MITF, NR3C1, and SOX2. (XLSX 2673 kb)
Genes (18): APBB2, ARHGAP17, DGKB, DVL2, EGFR, FGF13, GPAT4, HBEGF, LRP5, MAD1L1, NCF2, PACSIN1, RICTOR, ROCK2, SLC39A1, SMAD3, THEM4, UBE2D3

Column: 427_2023_709_MOESM4_ESM.xlsx-MITF_Targets_enrichment-Unnamed_144
Caption: goal, we first performed enrichment analyses on the lists of the known targets of **4**  Supplemental data file 4. GO analyses of TFs KLF4, MITF, NR3C1, and SOX2. (XLSX 2673 kb)
Genes (18): CSK, DDX4, DENND4A, FGFR4, FUZ, GNAI3, HDAC4, IL12RB2, MYLIP, PACSIN2, PSMA7, RASAL2, SRC, TBC1D16, TUSC3, UBE2D1, UBE2D3, VAC14

Column: 427_2023_709_MOESM4_ESM.xlsx-MITF_Targets_enrichment-Unnamed_145
Caption: goal, we first performed enrichment analyses on the lists of the known targets of **4**  Supplemental data file 4. GO analyses of TFs KLF4, MITF, NR3C1, and SOX2. (XLSX 2673 kb)
Genes (18): ADCY2, ANKRD28, ARHGEF28, ASAH1, DNAL4, FADS2, FYN, KLC1, LHFPL6, NAPA, NFKB1, NRAS, RORA, SLC15A1, STAT1, TBC1D13, UBE2D1, WAS

Column: 427_2023_709_MOESM4_ESM.xlsx-MITF_Targets_enrichment-Unnamed_146
Caption: goal, we first performed enrichment analyses on the lists of the known targets of **4**  Supplemental data file 4. GO analyses of TFs KLF4, MITF, NR3C1, and SOX2. (XLSX 2673 kb)
Genes (18): ABCG5, ARHGAP15, CAV1, CD70, ECHS1, EGFR, ETS1, KANK1, MAPK3, MUC20, NAGLU, NOXO1, PSMB4, RHOBTB3, RORA, STK24, TBC1D14, TRAPPC3

Column: 427_2023_709_MOESM4_ESM.xlsx-MITF_Targets_enrichment-Unnamed_147
Caption: goal, we first performed enrichment analyses on the lists of the known targets of **4**  Supplemental data file 4. GO analyses of TFs KLF4, MITF, NR3C1, and SOX2. (XLSX 2673 kb)
Genes (18): ADD3, ALK, ARHGAP18, ARPC3, ETS1, GNAI1, HDAC5, KIF3C, NR3C2, OSBP, PSMB2, RAB4A, RHOBTB1, SGMS1, SLC30A2, SMAD7, STAT3, TCF7L2

Column: 427_2023_709_MOESM4_ESM.xlsx-MITF_Targets_enrichment-Unnamed_148
Caption: goal, we first performed enrichment analyses on the lists of the known targets of **4**  Supplemental data file 4. GO analyses of TFs KLF4, MITF, NR3C1, and SOX2. (XLSX 2673 kb)
Genes (17): ANKRD27, ARHGAP17, ATP1B3, CLK1, DLL3, FGD1, GYG2, LAPTM5, NPM1, NR3C2, PRKAA1, PRR5, PSMB3, PTPRA, SESN1, TBC1D17, TOR1AIP1

Column: 427_2023_709_MOESM4_ESM.xlsx-MITF_Targets_enrichment-Unnamed_149
Caption: goal, we first performed enrichment analyses on the lists of the known targets of **4**  Supplemental data file 4. GO analyses of TFs KLF4, MITF, NR3C1, and SOX2. (XLSX 2673 kb)
Genes (17): ATP11A, CSNK1A1, DOCK3, GNA13, GYG1, KHSRP, PLA2G1B, RAB6B, RASAL2, RCAN1, RHOBTB2, SESN1, SLC17A5, SORBS3, SRC, SYT2, ZNF512B

Column: 427_2023_709_MOESM4_ESM.xlsx-MITF_Targets_enrichment-Unnamed_150
Caption: goal, we first performed enrichment analyses on the lists of the known targets of **4**  Supplemental data file 4. GO analyses of TFs KLF4, MITF, NR3C1, and SOX2. (XLSX 2673 kb)
Genes (18): ARHGAP12, CDK6, DENND4B, FADS1, FGD4, GBA1, ITGB5, KHSRP, KLC1, LAMC3, NRAS, RICTOR, ROCK2, SCMH1, STAT1, STK17A, TBC1D15, TRPC4AP

Column: 427_2023_709_MOESM4_ESM.xlsx-MITF_Targets_enrichment-Unnamed_151
Caption: goal, we first performed enrichment analyses on the lists of the known targets of **4**  Supplemental data file 4. GO analyses of TFs KLF4, MITF, NR3C1, and SOX2. (XLSX 2673 kb)
Genes (17): ARHGAP15, BRD4, CSGALNACT1, DENND4A, FGD5, GRB10, ITGB3, LRP2, PACSIN1, RXRA, SCMH1, SLC9B1, STAT3, STIP1, STK25, TTLL1, USP10

Column: 427_2023_709_MOESM4_ESM.xlsx-MITF_Targets_enrichment-Unnamed_152
Caption: goal, we first performed enrichment analyses on the lists of the known targets of **4**  Supplemental data file 4. GO analyses of TFs KLF4, MITF, NR3C1, and SOX2. (XLSX 2673 kb)
Genes (18): ABL1, AGPAT2, CCNG2, DGAT2, GNG2, GRB10, HPS1, HSPB1, MAP2K3, MIB2, PARD6B, PIR, RASGRF2, RHOBTB1, RPL19, SLC7A1, SLC9A3, TBC1D16

Column: 427_2023_709_MOESM4_ESM.xlsx-MITF_Targets_enrichment-Unnamed_153
Caption: goal, we first performed enrichment analyses on the lists of the known targets of **4**  Supplemental data file 4. GO analyses of TFs KLF4, MITF, NR3C1, and SOX2. (XLSX 2673 kb)
Genes (18): AGPAT3, ANKRD28, APOLD1, CHD4, DVL2, FKBP1A, GNG5, HPS4, IARS1, MAP2K3, PCYT2, PGRMC2, RASGRF1, RPS9, SCNN1D, SLC16A1, STK17B, TOR1AIP1

Column: 427_2023_709_MOESM4_ESM.xlsx-MITF_Targets_enrichment-Unnamed_154
Caption: goal, we first performed enrichment analyses on the lists of the known targets of **4**  Supplemental data file 4. GO analyses of TFs KLF4, MITF, NR3C1, and SOX2. (XLSX 2673 kb)
Genes (18): ABL2, AGPAT4, CSGALNACT2, CSNK1A1, ECE1, FGD5, GNG4, HEYL, M6PR, NFIC, PIK3CB, RHOBTB2, RPS8, RPS9, SAMM50, SLC9A8, TGFBI, TRAPPC3

Column: 427_2023_709_MOESM4_ESM.xlsx-MITF_Targets_enrichment-Unnamed_155
Caption: goal, we first performed enrichment analyses on the lists of the known targets of **4**  Supplemental data file 4. GO analyses of TFs KLF4, MITF, NR3C1, and SOX2. (XLSX 2673 kb)
Genes (18): ARHGAP12, ARRB1, ASPSCR1, CAMK4, CLCN6, DVL3, FTL, GNA11, HMGCL, LAMC1, OSBPL1A, PAK1, RAB4A, RPS5, RPS8, SMS, STAT1, TRA2B

Column: 427_2023_709_MOESM4_ESM.xlsx-MITF_Targets_enrichment-Unnamed_156
Caption: goal, we first performed enrichment analyses on the lists of the known targets of **4**  Supplemental data file 4. GO analyses of TFs KLF4, MITF, NR3C1, and SOX2. (XLSX 2673 kb)
Genes (18): ANKRD27, BCL2L1, CTNNA1, DGKH, GNG7, HTR2A, KBTBD2, NHS, PLXNA1, PSMC4, RPS5, RPSA, RXRA, SLC26A2, SPRED2, STAT3, STIP1, SYNJ2

Column: 427_2023_709_MOESM4_ESM.xlsx-MITF_Targets_enrichment-Unnamed_157
Caption: goal, we first performed enrichment analyses on the lists of the known targets of **4**  Supplemental data file 4. GO analyses of TFs KLF4, MITF, NR3C1, and SOX2. (XLSX 2673 kb)
Genes (18): ABL1, CD68, EMC3, GNA12, MAMLD1, MAPK1, MIPEP, MYH11, OXCT1, PDIA6, PFKFB2, PIK3CB, RPSA, SCTR, SLC26A1, SPRED1, SYT2, TRAPPC9

Column: 427_2023_709_MOESM4_ESM.xlsx-MITF_Targets_enrichment-Unnamed_158
Caption: goal, we first performed enrichment analyses on the lists of the known targets of **4**  Supplemental data file 4. GO analyses of TFs KLF4, MITF, NR3C1, and SOX2. (XLSX 2673 kb)
Genes (17): CAPZB, DENND4B, DVL2, E2F1, FLNB, GTF2H1, ITGAM, LIMS1, PDIA5, PDIA6, PFKFB3, SC5D, SIN3A, SLC41A2, SRGAP1, STOM, SYT8

Column: 427_2023_709_MOESM4_ESM.xlsx-MITF_Targets_enrichment-Unnamed_159
Caption: goal, we first performed enrichment analyses on the lists of the known targets of **4**  Supplemental data file 4. GO analyses of TFs KLF4, MITF, NR3C1, and SOX2. (XLSX 2673 kb)
Genes (17): ABL2, BCO1, CELF2, CSK, CTNNA1, DENND4A, FECH, GALNT11, IGF2R, MLST8, MYH10, PDIA5, RBX1, SLC1A2, STAT6, TAGAP, TARBP1

Column: 427_2023_709_MOESM4_ESM.xlsx-MITF_Targets_enrichment-Unnamed_160
Caption: goal, we first performed enrichment analyses on the lists of the known targets of **4**  Supplemental data file 4. GO analyses of TFs KLF4, MITF, NR3C1, and SOX2. (XLSX 2673 kb)
Genes (17): AK1, ANKRD26, ARL2, DAB2, DVL3, GATAD2A, GK, HPS1, HSP90AA1, IRS1, ITGB8, MAPK1, MAPKAPK3, RBBP6, RBX1, RICTOR, SLC2A1

Column: 427_2023_709_MOESM4_ESM.xlsx-MITF_Targets_enrichment-Unnamed_161
Caption: goal, we first performed enrichment analyses on the lists of the known targets of **4**  Supplemental data file 4. GO analyses of TFs KLF4, MITF, NR3C1, and SOX2. (XLSX 2673 kb)
Genes (17): ANAPC4, ARHGEF39, ATP6AP1, CNIH1, FYN, GMPS, HEYL, HPS4, ITGB6, LPL, MAPKAPK3, PLXNA1, RORA, STAT6, TNFAIP2, TXNRD1, WHAMM

Column: 427_2023_709_MOESM4_ESM.xlsx-MITF_Targets_enrichment-Unnamed_162
Caption: goal, we first performed enrichment analyses on the lists of the known targets of **4**  Supplemental data file 4. GO analyses of TFs KLF4, MITF, NR3C1, and SOX2. (XLSX 2673 kb)
Genes (17): ACTR3, AK2, ANAPC4, ANAPC5, CAV1, CSK, E2F3, IRS2, M6PR, MYH11, NCBP2, NFYC, PSMC4, SLC1A3, SYNJ1, TNFAIP3, YKT6

Column: 427_2023_709_MOESM4_ESM.xlsx-MITF_Targets_enrichment-Unnamed_163
Caption: goal, we first performed enrichment analyses on the lists of the known targets of **4**  Supplemental data file 4. GO analyses of TFs KLF4, MITF, NR3C1, and SOX2. (XLSX 2673 kb)
Genes (17): ABI1, ANAPC5, ARHGAP28, ARPC3, ASPSCR1, EPS15, HES1, HSP90AA1, IL1RAP, ITPR1, LAMC1, MAPKAPK5, MBOAT1, NRG2, SLC1A4, SRGAP1, WASF3

Column: 427_2023_709_MOESM4_ESM.xlsx-MITF_Targets_enrichment-Unnamed_164
Caption: goal, we first performed enrichment analyses on the lists of the known targets of **4**  Supplemental data file 4. GO analyses of TFs KLF4, MITF, NR3C1, and SOX2. (XLSX 2673 kb)
Genes (17): AGT, ARHGAP26, BID, CCN1, CHMP2B, DNM2, DST, ETS1, GMPR, MAPKAPK5, MYH10, PAK4, PKN2, SLC1A7, SLC25A25, SYNJ2, TNIK

Column: 427_2023_709_MOESM4_ESM.xlsx-MITF_Targets_enrichment-Unnamed_165
Caption: goal, we first performed enrichment analyses on the lists of the known targets of **4**  Supplemental data file 4. GO analyses of TFs KLF4, MITF, NR3C1, and SOX2. (XLSX 2673 kb)
Genes (17): AGRN, ANKRD26, ARHGAP25, BRD4, CCN5, COPS8, DNM3, FIG4, GALNT10, ITPR2, NRG2, REPS1, RXRG, SLC9A1, SQSTM1, TNIK, TRAPPC9

Column: 427_2023_709_MOESM4_ESM.xlsx-MITF_Targets_enrichment-Unnamed_166
Caption: goal, we first performed enrichment analyses on the lists of the known targets of **4**  Supplemental data file 4. GO analyses of TFs KLF4, MITF, NR3C1, and SOX2. (XLSX 2673 kb)
Genes (17): ADORA2A, ARFGAP3, ARHGAP24, ARHGEF39, FARP2, FKBP5, FMOD, GM2A, IL12RB2, IL7R, ITPR3, MAPK3, PIKFYVE, RGS3, SQSTM1, SYT8, UBB

Column: 427_2023_709_MOESM4_ESM.xlsx-MITF_Targets_enrichment-Unnamed_167
Caption: goal, we first performed enrichment analyses on the lists of the known targets of **4**  Supplemental data file 4. GO analyses of TFs KLF4, MITF, NR3C1, and SOX2. (XLSX 2673 kb)
Genes (17): AK5, AOX1, ARFGAP2, ARHGAP23, BCAP31, CAV1, CCND1, CNIH3, COX19, FKBP5, IGF2R, MAPK3, NRG3, PTPN1, SEMA5A, UBC, VAPA

Column: 427_2023_709_MOESM4_ESM.xlsx-MITF_Targets_enrichment-Unnamed_168
Caption: goal, we first performed enrichment analyses on the lists of the known targets of **4**  Supplemental data file 4. GO analyses of TFs KLF4, MITF, NR3C1, and SOX2. (XLSX 2673 kb)
Genes (17): AK7, ARHGAP28, ARHGAP31, ARNT2, ATP6V1H, COX19, DAB2, DACT1, ETNK2, FARP1, GNPTAB, NOTCH1, PPM1A, RAB5A, RBM39, SEMA5B, VGF

Column: 427_2023_709_MOESM4_ESM.xlsx-MITF_Targets_enrichment-Unnamed_169
Caption: goal, we first performed enrichment analyses on the lists of the known targets of **4**  Supplemental data file 4. GO analyses of TFs KLF4, MITF, NR3C1, and SOX2. (XLSX 2673 kb)
Genes (16): ACTR3, ADORA2A, ARHGAP26, CCNT1, CNIH1, DNMBP, ESRP2, FABP6, GIT2, NOTCH1, NPAS2, NQO1, PICALM, PLAU, PLTP, STAT1

Column: 427_2023_709_MOESM4_ESM.xlsx-MITF_Targets_enrichment-Unnamed_170
Caption: goal, we first performed enrichment analyses on the lists of the known targets of **4**  Supplemental data file 4. GO analyses of TFs KLF4, MITF, NR3C1, and SOX2. (XLSX 2673 kb)
Genes (17): AMDHD1, ARHGAP25, ARHGDIA, ATP6V1B2, GLB1, IRS1, KLF10, MCFD2, NPAS2, NRG3, SLC15A4, STAT3, STIP1, SYNJ1, TCF7L2, UBXN11, USP9X

Column: 427_2023_709_MOESM4_ESM.xlsx-MITF_Targets_enrichment-Unnamed_171
Caption: goal, we first performed enrichment analyses on the lists of the known targets of **4**  Supplemental data file 4. GO analyses of TFs KLF4, MITF, NR3C1, and SOX2. (XLSX 2673 kb)
Genes (16): ARHGAP24, ARPC3, ARRB1, CARM1, COL6A6, EGLN2, HMGCS1, PCDH7, PDE4DIP, PIM1, PMVK, PPP1R12B, SLC38A2, STIP1, TUSC3, UBB

Column: 427_2023_709_MOESM4_ESM.xlsx-MITF_Targets_enrichment-Unnamed_172
Caption: goal, we first performed enrichment analyses on the lists of the known targets of **4**  Supplemental data file 4. GO analyses of TFs KLF4, MITF, NR3C1, and SOX2. (XLSX 2673 kb)
Genes (17): ARHGAP23, ATP6V1D, BAG3, BICD2, CAD, CHMP2B, FCSK, GTF2B, LAMA5, LPCAT2, NF2, PPP1R15A, SLC39A8, STAT1, TPCN2, UBB, WWP2

Column: 427_2023_709_MOESM4_ESM.xlsx-MITF_Targets_enrichment-Unnamed_173
Caption: goal, we first performed enrichment analyses on the lists of the known targets of **4**  Supplemental data file 4. GO analyses of TFs KLF4, MITF, NR3C1, and SOX2. (XLSX 2673 kb)
Genes (17): ARHGAP31, ATP8B4, BAG3, CLSTN1, COPS8, HDAC2, MAP3K11, MAPK12, MYO9B, NADK, PIM2, PLA2G4C, PNPLA3, PRKAA1, SLC2A8, TXNRD2, UBC

Column: 427_2023_709_MOESM4_ESM.xlsx-MITF_Targets_enrichment-Unnamed_174
Caption: goal, we first performed enrichment analyses on the lists of the known targets of **4**  Supplemental data file 4. GO analyses of TFs KLF4, MITF, NR3C1, and SOX2. (XLSX 2673 kb)
Genes (17): AP4M1, ATP8B2, BAIAP2, CHPT1, DNMBP, EP400, ESRRA, ETV5, IL7R, MYO1C, PIAS4, PICALM, RALA, ROCK2, UBC, UBE2D1, WNT7B

Column: 427_2023_709_MOESM4_ESM.xlsx-MITF_Targets_enrichment-Unnamed_175
Caption: goal, we first performed enrichment analyses on the lists of the known targets of **4**  Supplemental data file 4. GO analyses of TFs KLF4, MITF, NR3C1, and SOX2. (XLSX 2673 kb)
Genes (16): AGXT2, ATP6V1H, ATP8B1, BNIP3L, CAPZB, CNIH3, EP400, FMNL2, IRS2, LAMA2, P4HB, SRC, TGFBR3, TXNRD1, UBXN11, ZNF512B

Column: 427_2023_709_MOESM4_ESM.xlsx-MITF_Targets_enrichment-Unnamed_176
Caption: goal, we first performed enrichment analyses on the lists of the known targets of **4**  Supplemental data file 4. GO analyses of TFs KLF4, MITF, NR3C1, and SOX2. (XLSX 2673 kb)
Genes (17): ARL4A, ARPC3, ATP6V1H, COPG1, DOCK4, FGF1, GPD1L, IGFBP7, LRP5, MAP2K2, RAB5A, ROCK2, STAT3, TAOK3, TRPV2, UROS, YWHAQ

Column: 427_2023_709_MOESM4_ESM.xlsx-MITF_Targets_enrichment-Unnamed_177
Caption: goal, we first performed enrichment analyses on the lists of the known targets of **4**  Supplemental data file 4. GO analyses of TFs KLF4, MITF, NR3C1, and SOX2. (XLSX 2673 kb)
Genes (17): AP1G1, BCAR1, CISH, COX14, CXXC5, DLC1, DOCK3, GFPT1, IGFBP7, LPIN1, NF2, PICALM, PPP1CC, RBL1, SRC, TRPV3, VEGFB

Column: 427_2023_709_MOESM4_ESM.xlsx-MITF_Targets_enrichment-Unnamed_178
Caption: goal, we first performed enrichment analyses on the lists of the known targets of **4**  Supplemental data file 4. GO analyses of TFs KLF4, MITF, NR3C1, and SOX2. (XLSX 2673 kb)
Genes (16): ABI1, AGT, ATP6V1D, B3GALT4, CASK, COX14, DOCK9, EIF2S2, HHAT, LAMA1, LPIN2, MAN1A2, MAP3K11, MCFD2, PARD6B, TFDP2

Column: 427_2023_709_MOESM4_ESM.xlsx-MITF_Targets_enrichment-Unnamed_179
Caption: goal, we first performed enrichment analyses on the lists of the known targets of **4**  Supplemental data file 4. GO analyses of TFs KLF4, MITF, NR3C1, and SOX2. (XLSX 2673 kb)
Genes (16): ARRB1, ATP6V1D, B3GALT6, CBX8, ELF3, EPOR, ERBB3, LMTK2, LPIN3, NAGLU, PICALM, PKN2, PPP6R3, PRKCSH, SLC2A9, ZNRF3

Column: 427_2023_709_MOESM4_ESM.xlsx-MITF_Targets_enrichment-Unnamed_180
Caption: goal, we first performed enrichment analyses on the lists of the known targets of **4**  Supplemental data file 4. GO analyses of TFs KLF4, MITF, NR3C1, and SOX2. (XLSX 2673 kb)
Genes (15): BICD2, CBX8, DHCR24, E2F1, FRMD4B, GNB2, HEYL, HSPA9, KPNA4, LAMTOR1, POLR2B, RABEP2, RASGRF2, SH3D19, ZNF512B
